Source: Rummagene, which extracts columns of genes from supplementary tables. Genes are given as human symbols even where the study used another organism, and not in the table's order.

Genes (6): GPX1, OTOS, SLC52A3, TBX18, TMIE, USH1G
Column: supp_g3.114.011262_FileS2.xlsx-luc_vs_vamp_orthologs-Hearing_davidii_name
Caption: Supporting Information

Genes (5): FIZ1, HCRT, RTN4R, TRAPPC6A, TSPAN10
Column: supp_g3.114.011262_FileS2.xlsx-Lucifugus-Vision_manual_name; supp_g3.114.011262_FileS2.xlsx-Vampyrus-Vision_manual_name
Caption: Supporting Information

Genes (9): CRX, HPS1, IKZF1, LAMC3, PRPH2, RHO, SOX8, SOX9, VAX2
Column: supp_g3.114.011262_FileS2.xlsx-Lucifugus-L_vision_davidii_name
Caption: Supporting Information

Genes (9): GPX1, MAP1A, OTOF, OTOS, SLC52A3, SOD1, TBX18, TMIE, USH1G
Column: supp_g3.114.011262_FileS2.xlsx-Lucifugus-L_hearing_davidii_name
Caption: Supporting Information

Genes (5): CLN8, HPS1, IKZF1, RD3, SOX8
Column: supp_g3.114.011262_FileS2.xlsx-Vampyrus-V_vision_davidii_name
Caption: Supporting Information

Genes (7): GPX1, OTOS, SLC52A3, TBX18, TMIE, USH1G, WFS1
Column: supp_g3.114.011262_FileS2.xlsx-Vampyrus-V_hearing_davidii_name
Caption: Supporting Information

Genes (8): CLN8, CRX, HPS1, IKZF1, PRPH2, RD3, SOX8, VAX2
Column: supp_g3.114.011262_FileS1.xlsx-Ortholog_Comparison_betw_genome-GOrilla_gene
Caption: Supporting Information

Genes (34): ABCA4, CRYAA, CRYAB, DLX3, EMX1, EYA2, FOXC1, GPSM1, HESX1, IKBKG, IMPG1, KCNF1, LENEP, MAP1A, MFN2, MIP, MYCN, NEFL, NOS2, NR2E3, OTX1, PITX3, POMT1, RGR, RLBP1, ROM1, SHH, SIX6, SMOC1, SOX2, SPRR1B, STRA6, VEGFC, WFS1
Column: supp_g3.114.011262_FileS1.xlsx-Ortholog_Comparison_betw_genome-Manual_gene
Caption: Supporting Information

Paper: PMC4199690
